Gene lists read by software from the paper's tables and supplementary files (Rummagene). Names were converted to human gene symbols, whatever the organism studied; row order is not kept.

Genes (297): GADD45B, ENDOU, PIK3R5, ADAM11, VAV3, CDC6, PARPBP, ENPP5, PYHIN1, ROPN1L, SCD, PLA2R1, CD44, KCNK1, YAP1, KRT8, ANXA1, DNALI1, CDKN1A, VCAM1, SLC6A1, TRIP13, PRG2, EGR1, BOK, EME2, SNAI1, LDLR, PSMB9, DTL, CDC25A, CRYAB, DLX4, WNT6, ITGAL, MYB, CRHBP, MUC1, CXADR, CXCR6, CDC45, IER3, FBLN2, GGN, ORC6, LCK, E2F1, TERT, SOD2, WNT5A, FAAP24, RAC2, LCP2, CDCA7, WNT10A, CDK2, AUNIP, BLM, DDIAS, SFRP2, ESCO2, SYNC, PCSK5, MCM2, TICRR, RAD51AP1, PCLAF, GBP1, SLC6A12, SMYD2, CCNB3, FGFR4, MAPK15, RAD54L, PRLR, SP100, PAK1, CASP8, ID1, GINS2, FANCD2, SLCO2A1, CYP39A1, CHAF1B, MCM10, PLK5, S100A11, RIT2, FBLN1, PHLDA3, SPRED2, PTPRN2, FOSL1, GINS4, WEE1, IGF1, RBM24, AP3B2, CRABP2, CKS2, WNT16, CCN2, TSPYL2, MT1H, RPS6KA6, HMOX1, BLK, CXCL8, ADAMTS1, EPHA2, CD28, PTGFRN, EXO1, POLE2, FOS, CDK6, CENPE, OPRK1, SPRED3, GADD45A, EME1, MGMT, CD53, MMP7, CHRNA7, CD36, CCNB2, PRKCB, TEX15, HCLS1, CDK1, CD8A, WNT10B, IGFBP1, FANCA, DUSP5, POLQ, SFN, TFPI2, CHEK2, TOP2A, ADAM12, TYMP, MYD88, LIPC, ADAMTS3, SMC4, IL1R1, XRCC2, FOXM1, PYCARD, PDGFRL, BATF, MACROD2, CCL3, HMGA2, NEIL3, CD74, PIK3C2G, FN1, DOCK2, DSCAM, SPATA18, CCNA1, QPCT, KIFC1, KIF14, CCND1, EEPD1, PPP1R14A, HGF, TAOK1, FOLH1, TP73, EGF, CYBB, PLK2, CCL2, RDM1, ISG15, COL3A1, AEN, EID3, ARPC1B, CENPF, ORC1, NGF, PLAGL1, CBX2, MAEL, MICA, MYT1, SYK, AURKA, SNAI2, AVPR1A, EVI2A, MSX2, PGR, RAD54B, RBP4, CHRNA4, GTSE1, EYA1, PTTG1, CASP6, LOX, USP43, SKAP1, CNKSR1, ELF4, SOX4, PIK3CG, ITIH2, CCL4, NNMT, ACE, BRCA2, EPS8L1, CXCL2, CSF2RB, PRKCG, EYA2, RHOD, FANCI, E2F7, C3AR1, CDKN2A, CCNA2, BIRC5, WNT7B, CNN1, BRIP1, ALDH8A1, AKAP12, DCT, EGFR, VIM, CXCR4, LYN, CHL1, DCTD, MET, UBE2T, TCF7, TNF, PRSS23, BCL3, MT1X, CTLA4, MYO5B, SEMA4D, RAD51, CD69, HPCA, RAD51AP2, CRIP1, COL17A1, CDC25C, WNT2, CDCA5, RRM2, HSPB8, HOXD9, TNFRSF1A, CCNB1, DSC2, CACNA1I, PLAU, PTGER4, NFATC2, MNDA, CGAS, PIF1, WNT7A, FAS, ST6GALNAC2, BCL2A1, RADX, EYA4, IGFBP3, IL18R1, BARD1, CYP19A1, HIC1, BCL2L12, GADD45G, PDE3A, WNT4, PLK1, CCL28, TWIST1, SLC31A2, E2F8, RMI2, CLSPN, CD209
Column: JCMM-26-3736-s006.xlsx-Supplementary_Table_S3-Table_S3_The_300_top_differential_genes_between_cluster_1_and_cluster_2
Caption: distinct DDRRGs distribution between cluster 1 and cluster 2 (Figures S1B and S2D, Table **S3**)  Table S3  Click here for additional data file

Genes (297): SGK1, CD36, MIF, VAV3, PHLDA1, ESCO2, YAP1, CASP7, CHAF1B, ZNF385A, CXCL2, NDRG1, CD69, PLAU, KCNK1, VASP, FANCD2, DNALI1, POLE, MAD2L1, IGFBP3, MBP, PTMS, STK33, HSPB8, LDLR, PLCL1, ARPC5, CDC45, REC8, ADAM12, CCND2, DTX3L, EYA1, MACROD2, PARP9, SPRED3, RADX, DDIT4, JUN, MT1H, SLFN11, TOP2A, TIMELESS, BCL3, WNT5A, CCNA2, C3AR1, VCAM1, MGMT, NET1, IRF7, SLC31A2, CYBB, RBP4, KIFC1, BLM, CENPF, CHTF18, CNN1, SEMA4D, CDK2, KPNA2, CRHBP, SYK, CCN2, IFNGR2, TYMP, EFNB3, CD44, VIM, EGLN3, PRKD2, ITGB5, AKAP12, MCM4, MT1X, UBA7, S100A11, NNMT, BOK, SCD, AP3B2, PPP1R14A, USP43, C1QTNF6, RBMS1, NFATC4, RIT2, PRDX4, MYT1, FBLN1, NFIX, NRP2, CKS2, ACTB, BTG3, TP53, SP100, NFIA, PIF1, FOXM1, CLU, CD74, E2F1, MEF2C, NUPR1, IFI16, HEXB, BIRC5, PRKCB, NPAS2, ADAM11, PIK3R5, COL3A1, CRY2, UHRF1, SFRP2, FOSL1, MCM10, DYRK3, MAD2L2, PSMB8, RAC3, CXCL12, CXCL8, SEMA3B, TNFRSF1B, HMOX1, CDCA5, PHLDA3, MET, PLK3, CXCR4, CCL2, FRZB, FANCA, TP53I3, CRABP2, EGR1, HMGB2, TNFRSF1A, RAP2A, HOXD9, PTTG1, CENPE, CDK1, GBP1, CHEK2, CCND1, RGCC, POLD1, HBEGF, LOX, RHOB, PTGFRN, ACHE, CEBPB, CNOT12, RBBP8, CDC6, HMGA1, PRKCG, FAS, MYC, DTL, SOX4, PLK2, HCLS1, HGF, TWIST1, EXO1, CCNB2, RAD51, MAPT, PEA15, WAS, POLR2F, SLX1A, PLK1, FOS, LCP2, PRSS23, EPHA2, PARP10, RAD51AP1, NFIB, IFI27, CRYAB, NABP1, HIPK2, CD53, TSPYL2, PPP1R15A, AEN, CDKN2A, CALU, CASP8, SOD2, GADD45G, TNF, MICA, QPCT, SMC4, ADAMTS1, UBE2T, ITGB1, SLC6A1, ITGAL, ID1, MYO5B, FBXO5, ENPP5, IER3, CDKN1A, SNAI2, CCNL2, SOX9, SESN1, NFKB2, TRIP13, WDR76, CHRNA4, PTGER4, HPCA, EVI2A, LYN, DCTD, EME1, DUSP5, CHL1, RAD54L, GADD45B, EEPD1, GTSE1, MAPK15, CHEK1, MNDA, GINS2, PIK3R1, WNT7B, SMYD2, EYA2, ZNF365, LDHD, CCL4, ITGB8, CHAF1A, RRM2, ARPC1B, MYD88, FN1, ACKR3, SLC1A3, PSMB9, CASP6, SYNC, ISG15, CDK6, CDCA7, RNASEH2A, RECQL4, PYCARD, DDB2, AKAP6, FANCI, LEF1, WEE1, PCLAF, SEMA7A, MCM2, BCL2L12, EGFR, FOLH1, CCNB1, MUC1, DSCAM, RAC2, IL1R1, GLRX, AURKA, PFN1, MAP3K20, SLX1B, IL11RA, CCL3, PTPRN2, GADD45A, FADS1, ANXA1, CLSPN, BCL2A1, ORC6, SHC1, DDX11, CBS, TNFRSF10B
Column: JCMM-26-3736-s006.xlsx-Supplementary_Table_S3-Unnamed_1
Caption: distinct DDRRGs distribution between cluster 1 and cluster 2 (Figures S1B and S2D, Table **S3**)  Table S3  Click here for additional data file

Genes (16): EFNB1, WAC, SHISA5, WEE1, HEXB, E2F7, PSMC2, SAA1, FBH1, UBQLN4, SMC4, PTGFRN, HMGA2, MMS19, EIF3L, VAV3
Column: JCMM-26-3736-s005.docx-0-Gene
Caption: + (0.0272 × Exp_HMGA2). (Exp represents the expression level of each selected gene). (Table **S2**)  Table S2  Click here for additional data file

Paper: PMC9258707
